Paper: PMC11747407
Source: Rummagene, which extracts columns of genes from supplementary tables. Genes are given as human symbols even where the study used another organism, and not in the table's order.

Column: fimmu-15-1525244.nxml-Table_1-Receptors
Genes (12): CXCR3, CCR4, CCR8, CCR7, CCR9, CCR1, CCR5, CCR2, CCR10, CCR6, CXCR4, CX3CR1

Column: fimmu-15-1525244.nxml-Table_1-Chemokines
Genes (9): CXCL12, CCL25, CCL20, CX3CL1, CCL2, CCL27, CCL5, CXCL10, CCL8
